Paper: PMC6587072
Gene lists read by software from the paper's tables and supplementary files (Rummagene). Names were converted to human gene symbols, whatever the organism studied; row order is not kept.

Column: baz068.nxml--Gene
Caption: In **Table 3**  Examples of errors that resulted in suggestions for improvements for the underlying relation extraction systemsMRC1TIMP1TRPV1NUMBUSF2
Genes (5): MRC1, NUMB, TIMP1, TRPV1, USF2
